Paper: PMC3248561
Gene lists read by software from the paper's tables and supplementary files (Rummagene). Names were converted to human gene symbols, whatever the organism studied; row order is not kept.

Column: pgen.1002423.s010.docx-0-Residue
Caption: results were observed for other methylated regions including ψ63, 2:B3 (see also Figure S2, **Table S4**)  Summary of DNA methylation analyses for strains containing wild-type and mutant histone H3.(DOCX)  Click here for additional data file
Genes (11): CD2, CDKN2A, KRT14, KRT18, KRT23, KRT27, KRT36, KRT4, KRT9, RPS28, TSPAN7
